Gene lists read by software from the paper's tables and supplementary files (Rummagene). Names were converted to human gene symbols, whatever the organism studied; row order is not kept.

Genes (20): AGA BCL10 CD164 CLN5 CPQ CTBS CTSB CTSH CTSK GALC GJA1 GNS LAMP1 LGMN PCYOX1 PSAP RAB38 RNASET2 SCARB2 STS
Column: main.nxml--Gene_Name
Caption: effect upon lysosome pathway genes is shown on Fig. 1 and Table 2 and **Table 3**  Top lysosomal expression probes downregulated post treatment with amantadineCTSHGALCRNASET2CTSKGJA1CLN5SCARB2AGAMAR3PCYOX1CPQCTSBSTSLAMP1PSAPLGMNCD164CTBSRAB38GNSBCL10

Paper: PMC7191300
